Paper: PMC3159042
Source: Rummagene, which extracts columns of genes from supplementary tables. Genes are given as human symbols even where the study used another organism, and not in the table's order.

Column: v1.xml-Table_1-Mutated_Gene
Genes (18): PTPN11, TP53, NRAS, GNAS, JAK2, BRAF, CBL, PTEN, NPM1, ASXL1, KRAS, IDH2, TET2, IDH1, CDKN2A, EZH2, ETV6, RUNX1
